Source: Rummagene, which extracts columns of genes from supplementary tables. Genes are given as human symbols even where the study used another organism, and not in the table's order.

Genes (10): SAMSN1, TAF9, PPP4C, HSF1, MBD3, ZNF638, DTX3L, NCAPD2, MORF4L1, EYA3
Column: mmc2.xlsx-Sheet1-Chromatin

Genes (7): CDK9, CD9, NFKB1, CTSH, CD276, BST2, CD82
Column: mmc2.xlsx-Sheet1-Other

Genes (14): CDK1, PRDM1, ICAM1, FANCI, CDK14, NOTCH3, CASP8, CASP1, RUNX3, STAT2, CTSL, MX2, MX1, BST2
Column: mmc3.xlsx-Sheet1-Other

Paper: PMC11585779
